Gene lists read by software from the paper's tables and supplementary files (Rummagene). Names were converted to human gene symbols, whatever the organism studied; row order is not kept.

Genes (139): ADRM1, AGRN, AHI1, ANK3, ANKS1B, AP2M1, AP2S1, ARID4B, ARL8A, ASH1L, ATP6V0B, B4GALT1, BICC1, BRK1, BSG, BUD13, CBX2, CD63, CDKL1, CEP97, CKB, CPEB2, CREBRF, CREBZF, CRY1, CRYAB, CSPP1, CTDNEP1, CTSB, DAP, DCAF8, DCTN1, DDB2, DNAJB4, DNMT1, DUT, EDF1, EEF1AKMT4-ECE2, EID3, ELAVL4, FABP3, FAF2, FAM174A, FBP2, FGFR1, FXN, GABARAP, GARNL3, GCN1, GIMAP7, GNB1, GPATCH8, GPHRA, GRHPR, GRTP1, H3-3B, HDAC4, HDHD5, HECA, HLF, HSF1, HSPB1, HSPB6, INSR, IRF7, JUN, KIF20A, KMT5A, LPCAT2, LRP5, MAP4K4, MFSD2A, MIPEP, MSH5, MXD1, NBR1, NCAM2, NKAIN1, NR1H3, NUDT21, ODC1, PARP14, PCK1, PCK2, PCMT1, PCMTD2, PDCD4, PDIK1L, PEMT, PHF6, PICK1, PIGL, PLXNA4, POLR2D, PPP2R5A, PSAP, PUS3, RAB7A, RAB9A, RBM25, RBM5, RIMS1, RSAD2, SACS, SAFB, SAP30L, SAR1B, SCAMP1, SCD, SETD2, SFPQ, SFSWAP, SIX2, SLK, SNRNP70, SNRPC, SPEN, SPR, SRPRA, SRSF3, STAT5B, SUPT3H, TIAL1, TMBIM4, TMCO4, TMEM123, TNNI3, TRPM2, UBALD1, UBE2S, USP25, USP8, VAMP1, VPS13A, WAPL, YJU2, YPEL1, YWHAG, ZNFX1
Column: 42003_2025_9202_MOESM4_ESM.xlsx-β_gonia_specific_DEGs-Unnamed_1

Genes (51): ACSL1, ALK, ATP5F1A, CCT2, CFDP1, CHD5, CHTOP, CKMT2, CS, DDX6, DYNLL2, EEF1B2, EIF3A, EIF3C, EIF3M, ETF1, FUBP1, H2BC11, HDAC2, HSPA9, IDH2, IGF2BP1, IMP3, LARP1B, NOB1, NOLC1, NPM3, NUFIP1, P4HB, PA2G4, PAICS, PHB2, PINX1, PSMA7, RBPMS2, RPN1, RPS6, RSL1D1, SDAD1, SMC4, SNRPD2, SNRPG, SNU13, SOHLH2, SSB, TARS1, TDRD15, TNFSF11, TSPO, TTC31, ZC3H13
Column: 42003_2025_9202_MOESM4_ESM.xlsx-β_gonia_specific_DEGs-Unnamed_4

Genes (153): AKAP17A, AKAP9, ALDH1A1, ANKRD7, ANXA7, AP4S1, ARHGEF11, ATG10, ATL1, ATP2B4, ATP6V0E2, ATP6V1D, ATRX, BAZ1B, BCL2A1, BIRC2, BLNK, CAAP1, CACYBP, CARNS1, CC2D2A, CCNL1, CDC73, CDK11B, CDK5RAP2, CEBPG, CENPM, CEP164, CNOT3, CTSC, CWC27, DHX35, DNAAF4, DNAJC7, DPY30, DYNLRB2, EDC3, EPC1, FAM177A1, FANCA, FAU, FEN1, FNBP1, GABRG2, GID8, GPR155, GTPBP4, HNRNPH2, HNRNPUL1, HORMAD1, HPF1, IFI44L, IQCE, IQSEC1, JAK2, KCNIP4, KDM5A, KLC2, KMT5A, LCMT1, MAPRE1, MGAT2, MLF1, MLH1, MORC2, MPDZ, MRPL47, MRTO4, MSH6, MT-ND2, MT-ND4, MYCBP, MYO18A, NAV2, NCAPD3, NDRG1, NDUFS4, NOP56, NSMCE1, NUDC, ODR4, P2RX4, PAPOLG, PAXBP1, PBRM1, PDE2A, PIEZO1, PINK1, PNN, POLR2F, POLR2I, PRELID1, PRP4K, PRPF39, RAB2A, RAD1, RBM4B, RBMS3, RFC1, RNF38, RPL14, RPL19, RPL26, RPL37A, RPRD1B, RPS13, RPS15, RPS18, RPS19, RPS24, RPS26, RRP36, RYR2, SACS, SAFB2, SF1, SF3B1, SKP1, SLU7, SMARCC2, SNX6, SPAG9, SRPK2, SRRM1, SSNA1, SSRP1, STMN3, STX1B, SYCP2L, SYCP3, TCF4, TK2, TLN2, TM9SF2, TMEM131, TRA2B, TRANK1, TSN, TTC3, TTN, TXN2, U2AF1L4, UBN2, UBXN4, UPF2, UPF3A, UTP23, VDR, VPS4B, WDR43, ZC3H10, ZC3H4, ZRANB2
Column: 42003_2025_9202_MOESM4_ESM.xlsx-Ploidy_associated_genes-Unnamed_1

Genes (15): ATG10, CDC42, CTSB, GABARAP, GRN, JUN, LIPA, NBR1, PINK1, RAB5C, RNF144A, RORA, SPEN, TAX1BP1, USP8
Column: 42003_2025_9202_MOESM5_ESM.xlsx-Fig_6c_S3h_and_S6f-Expression_level_TPM_of_genes_for_Supplementary_Fig_3h_Fig_6c_and_Fig_6f

Genes (37): APP, BMP15, BMP7, CDH5, CEACAM6, COL1A1, COL4A5, COL4A6, COL6A1, COL6A3, COL6A6, DLL1, EFNB2, EFNB3, F2, FGF17, GDF11, JAG1, LAMA3, LAMB1, LAMC1, LAMC2, LGALS9, MIF, MSTN, NEGR1, NRG1, NRXN1, NRXN3, NTN1, PPIA, SEMA5B, SEMA6A, SEMA6B, SLIT1, SLIT2, TENM3
Column: 42003_2025_9202_MOESM7_ESM.xlsx-Sheet1-Signaling_Pathways_Identified_in_SN_F2n

Genes (31): ACKR3, ADGRL2, ADGRL3, BSG, CDH5, CEACAM6, CLSTN1, DCC, EPHA4, ERBB4, ESR1, FGFR1, HTR1A, HTR2C, HTR4, HTR7, NEGR1, NOTCH1, NOTCH2, NR1I2, P4HB, PARD3, PLXNA2, PLXNA3, PLXNA4, ROBO1, ROBO2, RORA, SORL1, TNFRSF21, UNC5C
Column: 42003_2025_9202_MOESM7_ESM.xlsx-Sheet1-Unnamed_1

Genes (41): ADIPOQ, APP, BMP15, BMP7, CADM1, CDH5, CEACAM5, CEACAM6, COL1A1, COL4A5, COL4A6, COL6A1, COL6A3, DLL1, EFNB2, EFNB3, F2, FGF17, GDF11, GRN, JAG1, LAMA2, LAMA3, LAMB1, LAMC1, LGALS9, MIF, MSTN, NEGR1, NRG1, NRXN1, NRXN3, NTN1, PPIA, RELN, SEMA5B, SEMA6A, SEMA6B, SLIT1, SLIT2, TENM3
Column: 42003_2025_9202_MOESM7_ESM.xlsx-Sheet1-Signaling_Pathways_Identified_in_SN_F3nβ

Genes (38): ACKR3, ADGRL2, ADGRL3, ADIPOR2, BSG, CADM1, CDH5, CEACAM6, CHRM5, CLSTN1, DCC, EPHA4, ERBB4, ESR1, FGFR1, FGFR4, GRIK2, GRM5, HTR1A, HTR2C, HTR4, HTR7, LRP8, NEGR1, NOTCH1, NR1I2, P4HB, PARD3, PLXNA2, PLXNA3, PLXNA4, ROBO1, ROBO2, RORA, SORL1, SORT1, TNFRSF21, UNC5C
Column: 42003_2025_9202_MOESM7_ESM.xlsx-Sheet1-Unnamed_5

Genes (5): GRN, NEGR1, PPIA, SEMA6B, TENM3
Column: 42003_2025_9202_MOESM7_ESM.xlsx-Sheet1-Signaling_Pathways_Identified_in_ST_F3nβ

Genes (6): ADGRL2, ADGRL3, BSG, NEGR1, PLXNA4, SORT1
Column: 42003_2025_9202_MOESM7_ESM.xlsx-Sheet1-Unnamed_9

Paper: PMC12722230
